Gene lists read by software from the paper's tables and supplementary files (Rummagene). Names were converted to human gene symbols, whatever the organism studied; row order is not kept.

Genes (37): TBX3, NFKB1, YAP1, STAT1, GLIS2, SIM1, NFATC2, NRIP1, PML, SPDEF, IRF4, HTT, SNAI1, STAT5B, RB1, IRF7, ARNT2, ATF4, KDM5A, SMAD3, IRF3, TRIM24, PPARGC1A, MYOD1, IRF1, CREBBP, HAND2, GATA5, IRF5, TBX5, MEF2A, STAT2, GATA4, MEF2C, FOS, MYOCD, SRF
Column: FEB4-11-2364.nxml--Transcription_factor
Caption: related to cell cycle, apoptosis, calmodulin binding, sarcomere, heart development, hypertrophic cardiomyopathy, etc. (Table **6**)  Predicted activation or suppression of transcription factors following knockdown of DNMT1 expression for 72 h in embryonic cardiomyocytesTRIM24MEF2CTBX5GATA4HAND2SRFMYOCDMEF2ANKX2‐5SPDEFYAP1ARNT2SIM1PPARGC1ACREBBPMYOD1NKX2‐3GLIS2GATA5RB1IRF4STAT5BNFKB1FOSSNAI1TBX3Foxp1SMAD3STAT2NRIP1KDM5APMLSTAT1NFATC2ATF4HTTIRF5IRF1IRF3IRF7

Paper: PMC8329956
